Gene lists read by software from the paper's tables and supplementary files (Rummagene). Names were converted to human gene symbols, whatever the organism studied; row order is not kept.

Genes (10): ABL1, BCL2, BLNK, E2F1, FCRL2, GAS7, LEF1, PRKCB, RRAS2, SYK
Column: pone.0048485.s006.xls-Table_S2-Unnamed_1
Caption: designed based on the probe-sets used by Affymetrix to synthesize the GeneChip Primer sequences (**Table S2**)  Sequences of primers used for SYBR Green detection.(XLS)  Click here for additional data file

Genes (765): AAK1, ABCD2, ABHD17B, ABHD2, ABI2, ABRAXAS2, ACP1, ACP2, ACSL1, ACSL4, ACTR1A, ACVR1B, ADAM9, ADAT2, ADIPOR2, ADRB2, ADSS2, AFF1, AFF2, AFF3, AFG1L, AGFG2, AGMAT, AGO4, AGTPBP1, AGTRAP, AHCTF1, AICDA, AKAP11, ALG2, AMPD3, ANAPC16, ANKRD50, ANLN, ANP32E, ANPEP, AP1G1, AP2A1, APP, AREL1, ARF4, ARFGAP2, ARFIP1, ARHGAP10, ARHGAP26, ARHGEF11, ARHGEF9, ARL3, ARL5B, ARL8B, ARRB2, ARRDC4, ASH2L, ASPH, ASRGL1, ASXL2, ATAD2, ATG13, ATG14, ATG16L1, ATG2A, ATG3, ATG9A, ATP13A3, ATP6V1A, ATP6V1B2, ATP6V1G1, ATXN1, ATXN2, AUNIP, AURKB, B3GNT5, B4GALT5, B4GALT6, BCKDHB, BCL2, BCL2L11, BCL2L15, BIRC2, BLZF1, BMP2, BMPR1A, BMPR2, BNIP2, BNIP3L, BORA, BPNT1, BPTF, BRCA1, BRD1, BSDC1, BTBD3, BTLA, BTN2A2, BTN3A2, BZW1, C18orf32, C1orf56, C2orf42, C2orf69, C5orf22, CA13, CAMK2D, CANX, CAP1, CAPRIN1, CAPZA2, CARD11, CARD8, CASP2, CASP8, CBR4, CBX1, CCDC120, CCDC141, CCDC146, CCDC77, CCDC93, CCNE1, CCNJ, CCSER2, CD163, CD28, CD36, CDADC1, CDC14A, CDC23, CDC25A, CDC25B, CDC27, CDC7, CDCA4, CDCA7, CDCP1, CDK14, CDK17, CDK6, CDK9, CEACAM6, CENPF, CENPO, CEP41, CERS2, CERS6, CFAP418, CHAF1A, CHEK1, CHIC1, CHP1, CIT, CITED2, CKAP2, CLCN3, CLDN12, CLEC4D, CLN5, CLTC, CMBL, CMTM4, COMMD6, COQ2, CORO1C, CPEB1, CPEB2, CPEB3, CPOX, CPT1A, CREBL2, CRHBP, CRISP3, CRKL, CRTAP, CRY1, CSF1R, CSGALNACT1, CSNK1A1, CSNK2B, CTDSPL, CTNNB1, CTSA, CTSC, CTTNBP2NL, CUL4B, CWF19L1, CYB561A3, CYBB, CYP4F3, CYP51A1, DAAM1, DAB2, DAZAP2, DCUN1D2, DDIAS, DENND10, DENND5B, DHTKD1, DHX15, DHX38, DIAPH1, DIPK1A, DLG2, DLG4, DLST, DMXL2, DNAJC24, DNAJC5, DOCK5, DRAM1, DRAP1, DSTYK, DTD2, DUSP18, DYNC1LI2, DYNLT5, E2F1, E2F2, E2F3, E2F5, EAF1, EEA1, EIF2B2, EIF2B5, EIF4E3, EIF4H, ELL2, ELMO2, ELOVL6, ELOVL7, EML4, EPAS1, EPHB4, EPHB6, ERC1, EREG, ERRFI1, ESCO2, ESYT2, ETNK1, F13A1, FADS1, FAM107B, FAM117B, FAM13A, FAM168B, FAM3C, FAM91A1, FAR1, FASTK, FBN2, FBXL5, FBXO41, FBXO9, FEM1C, FGD4, FHDC1, FHIP1B, FHIP2A, FNBP1L, FNDC3B, FNIP2, FOS, FRY, FSTL1, FTSJ3, FURIN, FXR1, FZD5, G3BP2, G6PD, GABARAPL1, GALNT1, GAPVD1, GATAD1, GCNT1, GFPT1, GLRX, GLS2, GLT1D1, GNA13, GNAI3, GNB4, GOLGA7, GOLM2, GOLPH3, GPBP1L1, GPCPD1, GPD2, GPRIN3, GRAMD4, GRB10, GRK3, GRK6, GTF2H1, GTPBP1, GXYLT2, GYG1, GYPE, HARS1, HAUS6, HDGF, HECA, HECTD2, HEG1, HERC3, HERC4, HIF1A, HIGD1A, HLCS, HLTF, HMGCR, HMGXB4, HNRNPK, HS3ST1, HSD17B12, HSP90B1, HSPA13, HSPD1, HYAL3, HYCC1, HYCC2, IBA57, ID1, IGF2R, IL1R1, IL7R, IMMP2L, INHBA, INPP5F, IPPK, IQGAP3, IQSEC1, IRF2BP2, IRF4, IRS1, IST1, ITGA4, ITGA5, ITGA9, ITK, IVNS1ABP, JADE1, JAK2, JARID2, JCHAIN, JOSD1, KANK1, KANSL3, KATNB1, KBTBD11, KCNN4, KCTD20, KCTD3, KDSR, KIAA0232, KIAA0513, KIF23, KIF3B, KLF10, KLF13, KLF3, KLHL12, KLHL14, KLHL18, KPNA1, KPNA3, LAMP2, LAMTOR3, LAPTM4A, LARGE2, LATS2, LCA5, LDAH, LDLR, LHFPL2, LMBR1, LNPK, LPP, LRATD2, LRIG1, LRMDA, LRP1, LRRC40, LRRC59, LRRK1, LRRK2, MAFB, MAFG, MAP2K1, MAP3K12, MAP3K14, MAP3K20, MAP3K9, MAP4K3, MAPRE1, MARCHF3, MARCHF6, MAST3, MBD1, MBD5, MCL1, MED12L, MED13L, MED31, MEF2A, MEIS1, METAP1, MFAP3L, MFN2, MGAT3, MGAT4A, MGLL, MID1IP1, MIER1, MIER3, MIMS2, MINDY2, MKRN1, MLH3, MLLT3, MMRN1, MOB3B, MRTFB, MTAP, MTARC1, MTERF1, MTF1, MTMR3, MTMR6, MVB12B, MXD1, MYADM, MYB, MYCT1, MYD88, NARS1, NBEA, NCEH1, NCS1, NDEL1, NECAP1, NECTIN1, NEDD4L, NFIA, NIPAL2, NPR3, NRBF2, NSD2, NSMF, NUDT4, NUP50, OCRL, OSBPL2, OSBPL5, OSGEPL1, OTULINL, P2RX4, P2RX7, PABIR3, PAFAH1B2, PAG1, PAIP2B, PANK3, PATJ, PBX3, PCBP4, PCMTD1, PDCD1LG2, PDE3B, PDE4D, PDIA6, PDIK1L, PDK4, PEA15, PEAK1, PFKFB3, PFKFB4, PGAP1, PHAF1, PHF14, PHF21A, PHF6, PICALM, PIK3R1, PIP4P2, PJA2, PKD2, PKNOX1, PLAA, PLAGL2, PLCB1, PLEK, PLEKHB2, PLK1, PLPP1, PLPP3, PLS1, PLSCR4, PLXND1, PMS1, PNP, PNPLA4, POLE4, POLQ, POLR3F, PPARG, PPIF, PPM1H, PPM1K, PPP1R21, PPP1R8, PPP2CA, PPP2R1B, PPP6C, PPP6R1, PRIMPOL, PRKACB, PRKAR2A, PRPF38A, PRRG4, PSMD7, PTEN, PTPRO, PURA, QKI, RAB27A, RAB34, RAB3IP, RACGAP1, RAD51, RAF1, RALGPS1, RAP2B, RAPGEF2, RASGEF1A, RASGEF1B, RBSN, RCOR1, REEP3, RELL1, RELT, RERE, RFLNB, RFWD3, RHOBTB3, RHOC, RIOK1, RIPK1, RIPOR2, RNASEL, RNF11, RNF123, RNF138, RNF149, RNF170, RNF217, RNF43, RNF6, RRAGA, RRAGD, RREB1, RRM2, RUNX1, RUNX2, SAR1B, SATB1, SCML2, SDC2, SDCBP, SEC24D, SELENOI, SEMA6A, SERPINB8, SETD3, SFXN1, SFXN5, SGK1, SH2B3, SHC1, SIPA1L3, SLA, SLA2, SLC11A2, SLC19A2, SLC23A1, SLC24A1, SLC25A21, SLC25A43, SLC2A14, SLC2A3, SLC2A4, SLC30A1, SLC37A3, SLC38A5, SLC40A1, SLC43A1, SLC46A3, SLC4A1AP, SLC6A9, SLC71A1, SLC71A2, SLC7A1, SLC9A6, SLC9A8, SLFN11, SMAD1, SMAD3, SMC2, SMIM14, SMIM7, SMURF1, SNRK, SNX9, SOCS6, SORL1, SORT1, SOS1, SOX4, SP1, SP3, SPARC, SPART, SPTY2D1, SQSTM1, SRPK1, SRPRA, SRPRB, SSH2, SSR1, SSR3, SSRP1, SSX2IP, STAT3, STK17B, STRBP, STRIP2, STXBP3, SUCO, SUMO3, SUPT16H, SYNE1, SYNJ1, TAB3, TACC1, TACSTD2, TAF5L, TAL1, TANC2, TAOK3, TARBP2, TBC1D17, TBCA, TBL1X, TCF7L2, TCHP, TENT5A, TENT5C, TET3, TGFBR1, TM6SF1, TM9SF3, TMBIM1, TMBIM6, TMCC1, TMEM123, TMEM154, TMEM170B, TMEM181, TMEM182, TMEM260, TMEM268, TMEM87A, TNFAIP8, TNFRSF21, TNPO1, TNS1, TOX, TP53BP2, TRANK1, TRIP13, TRPS1, TSG101, TSPAN14, TTC9, TXNRD1, UBAP1, UBE2G1, UBE2R2, UBE2S, UBE2W, UBXN10, UBXN2A, UCP2, UFL1, ULK1, UNK, UPF3A, USP14, USP15, USP24, USP28, USP3, USP42, USP47, UXS1, VAMP3, VAMP7, VCL, VEGFA, VIM, VLDLR, VN1R1, VPS13C, VPS33B, WASL, WBP1L, WDFY2, WDFY3, WDHD1, WDR26, WDR37, WDR47, WWC3, XAF1, XPO7, XPR1, YARS1, YES1, YOD1, YPEL1, YPEL4, YTHDF3, ZBED4, ZBTB38, ZBTB4, ZBTB8A, ZC3H12B, ZC3H12C, ZC3H13, ZC3H6, ZCCHC10, ZCCHC14, ZEB2, ZMYND8, ZNF184, ZNF217, ZNF248, ZNF3, ZNF320, ZNF347, ZNF367, ZNF385A, ZNF528, ZNF532, ZNF559, ZNF606, ZNF609, ZNF626, ZNF714, ZNF793, ZNF81, ZNF831, ZRANB1, ZSWIM3, ZXDC, ZYX
Column: pone.0048485.s008.xls-Table_S4-Unnamed_2
Caption: 1 027 mRNA putative targets with altered expression in 13q-H CLL patients were found (**Table S4**)  miRNAs and their predicted targets (n = 1027) that are significantly deregulated in 13q-H CLL patients. By applying an integrated miRNA-mRNA analysis, mRNA targets were identified for the list of miRNAs deregulated in 13q-H CLL patients. The P-value for each predicted target gene refers to the contrast between 13q-H and 13q-L CLL patients.(XLS)  Click here for additional data file

Genes (769): AAK1, ABCD2, ABHD17B, ABHD2, ABI2, ABRAXAS2, ACP1, ACP2, ACSL1, ACSL4, ACTR1A, ACVR1B, ADAM9, ADAT2, ADIPOR2, ADRB2, ADSS2, AFF1, AFF2, AFF3, AFG1L, AGFG2, AGMAT, AGO4, AGTPBP1, AGTRAP, AHCTF1, AICDA, AKAP11, ALG2, AMPD3, ANAPC16, ANKRD50, ANLN, ANP32E, ANPEP, AP1G1, AP2A1, APP, AREL1, ARF4, ARFGAP2, ARFIP1, ARHGAP10, ARHGAP26, ARHGAP42, ARHGEF11, ARHGEF9, ARL3, ARL5B, ARL8B, ARRB2, ARRDC4, ASH2L, ASPH, ASRGL1, ASXL2, ATAD2, ATG13, ATG14, ATG16L1, ATG2A, ATG3, ATG9A, ATP13A3, ATP6V1A, ATP6V1B2, ATP6V1G1, ATXN1, ATXN2, AUNIP, AURKB, B3GNT5, B4GALT5, B4GALT6, BCKDHB, BCL2, BCL2L11, BCL2L15, BIRC2, BLZF1, BMP2, BMPR1A, BMPR2, BNIP2, BNIP3L, BORA, BPNT1, BPTF, BRCA1, BRD1, BSDC1, BTBD3, BTLA, BTN2A2, BTN3A2, BZW1, C18orf32, C1orf56, C2CD2, C2orf42, C2orf69, C5orf22, CA13, CAMK2D, CANX, CAP1, CAPRIN1, CAPZA2, CARD11, CARD8, CASP2, CASP8, CBR4, CBX1, CCDC120, CCDC141, CCDC146, CCDC77, CCDC93, CCNE1, CCNJ, CCSER2, CD163, CD28, CD36, CDADC1, CDC14A, CDC23, CDC25A, CDC25B, CDC27, CDCA4, CDCA7, CDCP1, CDK14, CDK17, CDK6, CDK9, CENPF, CENPO, CEP41, CERS2, CERS6, CFAP418, CHAF1A, CHEK1, CHIC1, CIT, CITED2, CKAP2, CLCN3, CLDN12, CLEC4D, CLEC5A, CLN5, CLTC, CMBL, CMTM4, COMMD6, COQ2, CORO1C, CPEB1, CPEB2, CPEB3, CPOX, CPT1A, CREBL2, CRHBP, CRISP3, CRKL, CRTAP, CRY1, CSF1R, CSGALNACT1, CSNK1A1, CSNK2B, CTDSPL, CTNNB1, CTSA, CTSC, CTTNBP2NL, CUL4B, CUX1, CWF19L1, CYB561A3, CYBB, CYP4F3, CYP51A1, DAAM1, DAB2, DACH1, DAZAP2, DCUN1D2, DDIAS, DENND10, DENND5B, DHTKD1, DHX15, DHX38, DIAPH1, DIPK1A, DLG2, DLG4, DLST, DMXL2, DNAJC24, DNAJC5, DOCK5, DRAM1, DRAP1, DSTYK, DTD2, DUSP18, DYNC1LI2, DYNLT5, E2F1, E2F2, E2F3, E2F5, EAF1, EEA1, EIF2B2, EIF2B5, EIF4E3, EIF4H, ELL2, ELMO2, ELOVL6, ELOVL7, EML4, EPAS1, EPHB4, EPHB6, ERC1, EREG, ERRFI1, ESCO2, ESYT2, ETNK1, F13A1, FADS1, FAM107B, FAM117B, FAM13A, FAM168B, FAM3C, FAM91A1, FAR1, FASTK, FBN2, FBXL5, FBXO41, FBXO9, FEM1C, FGD4, FHDC1, FHIP1B, FHIP2A, FNBP1L, FNDC3B, FNIP2, FOS, FRY, FSTL1, FTSJ3, FURIN, FXR1, FZD5, G3BP2, G6PD, GABARAPL1, GALNT1, GAPVD1, GATAD1, GCNT1, GFPT1, GLRX, GLS2, GLT1D1, GNA13, GNAI3, GNB4, GOLGA7, GOLM2, GOLPH3, GPBP1L1, GPCPD1, GPD2, GPRIN3, GRAMD4, GRB10, GRK3, GRK6, GTF2H1, GTPBP1, GXYLT2, GYG1, GYPE, HARS1, HAUS6, HDGF, HECA, HECTD2, HEG1, HERC3, HERC4, HIF1A, HIGD1A, HLCS, HLTF, HMGCR, HMGXB4, HNRNPK, HS3ST1, HSD17B12, HSP90B1, HSPA13, HSPD1, HYAL3, HYCC1, HYCC2, IBA57, IGF2R, IKBKE, IL1R1, IL7R, IMMP2L, INHBA, INPP5F, IPPK, IQGAP3, IQSEC1, IRF2BP2, IRF4, IRS1, ITGA4, ITGA5, ITGA9, ITK, IVNS1ABP, JADE1, JAK2, JARID2, JCHAIN, JOSD1, KANK1, KANSL3, KATNB1, KBTBD11, KCNN4, KCTD20, KCTD3, KDSR, KIAA0232, KIAA0513, KIF23, KIF3B, KLF10, KLF13, KLF3, KLHL12, KLHL14, KLHL18, KPNA1, KPNA3, LAMP2, LAMTOR3, LAPTM4A, LARGE2, LATS2, LCA5, LDAH, LDLR, LHFPL2, LMBR1, LNPK, LPP, LRATD2, LRIG1, LRMDA, LRP1, LRRC40, LRRC59, LRRK1, LRRK2, LSM14A, MAFB, MAFG, MAP2K1, MAP3K12, MAP3K14, MAP3K20, MAP3K9, MAP4K3, MAPRE1, MARCHF3, MARCHF6, MAST3, MBD1, MBD5, MCL1, MED12L, MED13L, MED31, MEF2A, MEIS1, METAP1, MFAP3L, MFN2, MGAT3, MGAT4A, MGLL, MID1IP1, MIER1, MIER3, MIMS2, MINDY2, MKRN1, MLH3, MLLT3, MLLT6, MMRN1, MOB3B, MRTFB, MTAP, MTARC1, MTERF1, MTF1, MTMR3, MTMR6, MVB12B, MXD1, MYADM, MYB, MYCT1, MYD88, NARS1, NBEA, NCEH1, NCS1, NDEL1, NECAP1, NECTIN1, NEDD4L, NFIA, NIPAL2, NPR3, NRBF2, NSD2, NSMF, NUDT4, NUP50, OCRL, OSBPL2, OSBPL5, OSGEPL1, OTULINL, P2RX4, P2RX7, PABIR3, PAFAH1B2, PAG1, PAIP2B, PANK3, PATJ, PBX3, PCBP4, PCMTD1, PDCD1LG2, PDE3B, PDE4D, PDIA6, PDIK1L, PDK4, PEA15, PEAK1, PFKFB3, PFKFB4, PGAP1, PHAF1, PHF14, PHF21A, PHF6, PICALM, PIK3R1, PIP4P2, PJA2, PKNOX1, PLAA, PLAGL2, PLCB1, PLEK, PLEKHB2, PLK1, PLPP1, PLPP3, PLS1, PLSCR4, PLXND1, PMS1, PNP, PNPLA4, POLE4, POLQ, POLR3F, PPARG, PPIF, PPM1H, PPM1K, PPP1R21, PPP1R8, PPP2CA, PPP2R1B, PPP6C, PPP6R1, PRIMPOL, PRKACB, PRKAR2A, PRPF38A, PRRG4, PSMD7, PTEN, PTPRO, PURA, QKI, RAB27A, RAB34, RAB3IP, RACGAP1, RAD51, RAF1, RALGPS1, RAP2B, RAPGEF2, RASGEF1A, RASGEF1B, RASSF5, RBSN, RCOR1, REEP3, RELL1, RELT, RERE, RFLNB, RFWD3, RHOBTB3, RHOC, RIOK1, RIPK1, RIPOR2, RNASEL, RNF11, RNF123, RNF138, RNF149, RNF170, RNF217, RNF43, RNF6, RRAGA, RRAGD, RREB1, RRM2, RUNX1, RUNX2, SAR1B, SATB1, SCML2, SDC2, SDCBP, SEC24D, SELENOI, SEMA6A, SERPINB8, SETD3, SFXN1, SFXN5, SGK1, SH2B3, SHC1, SIPA1L3, SLA, SLA2, SLC11A2, SLC19A2, SLC23A1, SLC24A1, SLC25A21, SLC25A43, SLC25A53, SLC2A14, SLC2A3, SLC2A4, SLC30A1, SLC37A3, SLC38A5, SLC40A1, SLC43A1, SLC46A3, SLC4A1AP, SLC6A9, SLC71A1, SLC71A2, SLC7A1, SLC9A6, SLC9A8, SLFN11, SMAD1, SMAD3, SMC2, SMIM14, SMIM7, SMURF1, SNRK, SNX9, SOCS6, SORL1, SORT1, SOS1, SOX4, SP1, SP3, SPARC, SPART, SPTY2D1, SQSTM1, SRPK1, SRPRA, SRPRB, SSH2, SSR1, SSR3, SSRP1, SSX2IP, STAT3, STK17B, STRBP, STRIP2, STXBP3, SUCO, SUMO3, SUPT16H, SYNE1, SYNJ1, SYNRG, TAB3, TACC1, TACSTD2, TAF5L, TAL1, TANC2, TAOK3, TARBP2, TBC1D17, TBCA, TBL1X, TCF7L2, TCHP, TENT5A, TENT5C, TET3, TGFBR1, TM6SF1, TM9SF3, TMBIM1, TMBIM6, TMCC1, TMEM123, TMEM154, TMEM170B, TMEM181, TMEM182, TMEM260, TMEM268, TMEM87A, TNFAIP8, TNFRSF21, TNPO1, TNS1, TOX, TP53BP2, TRAM1, TRANK1, TRIP13, TRPS1, TSG101, TSPAN14, TTC9, TXNRD1, UBAP1, UBE2G1, UBE2R2, UBE2S, UBE2W, UBXN10, UBXN2A, UCP2, UFL1, ULK1, UNK, UPF3A, USP14, USP15, USP24, USP28, USP3, USP42, USP47, UXS1, VAMP3, VAMP7, VCL, VEGFA, VIM, VLDLR, VN1R1, VPS13C, VPS33B, WASL, WBP1L, WDFY2, WDFY3, WDHD1, WDR26, WDR37, WDR47, WWC3, XAF1, XPO7, XPR1, YARS1, YES1, YOD1, YPEL1, YPEL4, YTHDF3, ZBED4, ZBTB38, ZBTB4, ZBTB8A, ZC3H12B, ZC3H12C, ZC3H13, ZC3H6, ZCCHC10, ZCCHC14, ZEB2, ZMYND8, ZNF184, ZNF217, ZNF248, ZNF3, ZNF320, ZNF367, ZNF385A, ZNF532, ZNF559, ZNF606, ZNF609, ZNF626, ZNF714, ZNF793, ZNF81, ZNF831, ZRANB1, ZSWIM3, ZXDC, ZYX
Column: pone.0048485.s008.xls-Table_S4-Unnamed_3

Paper: PMC3496725
